Paper: PMC11619894
Source: Rummagene, which extracts columns of genes from supplementary tables. Genes are given as human symbols even where the study used another organism, and not in the table's order.

Column: ohpd-22-525.nxml-Supplementary_Table_1-Day
Genes (8): ATP5PF, F2, F3, F5, F7, F8, F9, TBXT
